Source: Rummagene, which extracts columns of genes from supplementary tables. Genes are given as human symbols even where the study used another organism, and not in the table's order.

Genes (14): TGFBR1, XPA, MMP2, ADH1B, PARP1, CDKN1B, CYP1A1, MUTYH, TP53, RPS6KB1, NQO1, OGG1, GSTM1, GSTT1
Column: oncotarget-07-67612.nxml--Partner_1
Caption: genes, and categorize the genes based on their functions and corresponding cancer hallmarks (Table **2**)  Predicted hallmarks and modes of biological interactionXRCC1XPCMDM2SMAD7OGG1ALDH2NQO2CYP2E1APEX1NAT2PRKAG2PIK3CACHEK2PARP1

Genes (14): APEX1, PRKAG2, XPC, MDM2, CYP2E1, SMAD7, NQO2, PARP1, CHEK2, PIK3CA, XRCC1, ALDH2, NAT2, OGG1
Column: oncotarget-07-67612.nxml--Partner_2

Paper: PMC5341900
